Paper: PMC7591714
Gene lists read by software from the paper's tables and supplementary files (Rummagene). Names were converted to human gene symbols, whatever the organism studied; row order is not kept.

Column: Table_1.XLSX-Transcriptome-Vanillin_-_lab_evolution-_microArray
Caption: tolerance (a summary of the transcriptome data comparing published transcriptome studies is provided in **Supplementary Table 1**)  Click here for additional data file
Genes (36): AATF ADH7 BMS1 DHX15 DHX16 EXOSC6 GTPBP4 HAS1 MAK16 MBD5 MPHOSPH10 NMD3 NOP58 NSA2 NSMCE3 PUS7 PWP1 PWP2 RASL10B RBM28 RIOK1 RPF1 RPF2 RRP12 RRP8 RSL1D1 SCARF2 SNU13 SOFU1 TBL3 TSR1 UTP18 UTP3 UTP4 WDR36 WDR43
